Gene lists read by software from the paper's tables and supplementary files (Rummagene). Names were converted to human gene symbols, whatever the organism studied; row order is not kept.

Genes (47): IDUA, GNPTAB, CLN6, CLN3, GBA1, NPC2, GLB1, MFSD8, CTSA, NAGA, GNPTG, CLN8, GAA, SUMF1, PPT1, ASAH1, NAGLU, IDS, ARSA, AGA, FUCA1, TPP1, MCOLN1, GALC, GNS, NPC1, HEXA, LAMP2, GUSB, LIPA, HYAL1, SLC17A5, SMPD1, SGSH, ARSB, CLN5, PSAP, GM2A, NEU1, GALNS, MAN2B1, HGSNAT, CTNS, CTSD, GLA, MANBA, CTSK
Column: 1479-7364-5-3-156.nxml--Gene
Caption: Table **1**  Lysosomal storage disordersIDUAIDSSGSHNAGLUHGSNATGNSGALNSGLB1ARSBGUSBHYAL1GLAASAH1HEXAHEXABGBAGALCARSASMPD1AGAFUCA1MAN2B1MANBANAGANEU1GAALIPAGM2APSAPSLC17A5CTNSNPC1NPC2LAMP2MCOLN1CTSASUMF1GNPTABGNPTGCTSKPPT1TPP1CLN3CLN5CLN6MFSD8CLN8CTSD

Paper: PMC3500170
